Paper: PMC7068901
Gene lists read by software from the paper's tables and supplementary files (Rummagene). Names were converted to human gene symbols, whatever the organism studied; row order is not kept.

Column: 13075_2020_2137_MOESM3_ESM.xlsx-Higher_in_responders_1-Unnamed_3
Caption: expression levels at baseline between the responders and the non-responders. The expression levels of 2**1**  Additional file 3. List of genes with higher and lower expression levels in EULAR good responders compared to non-responders
Genes (204): PLAG1, PMAIP1, TMEM123, SP140L, USPL1, MITD1, ARRDC3, GBP4, ZNF585B, ISG20, PHF11, UBE2L6, NOD1, LAMP3, GPC2, C1GALT1, LYSMD2, GALNT3, TIFA, ZNF585A, NASP, ZBP1, ZNF222, TUFT1, IFI44, SP110, GBP3, TMEM268, SAMD9, USP18, OMA1, EPSTI1, ADK, GPBP1, TRIM6, ZC3HAV1, NDC80, MT1H, IRF7, ZNF83, LY6E, TMEM263, OASL, ZNF200, CEP135, VRK2, DDX60L, MX1, CASP1, FBXO28, ETV7, FAM8A1, IFI44L, MT2A, IFIT1, TNFSF10, MTIF2, DHRS9, THAP6, NFYA, DDX60, ZNF226, IFI27, MEF2C, TIMM10, MOV10, FAM111A, EIF2AK2, PARP14, PPM1K, FANCA, IFI16, IFIH1, CFAP36, ABCE1, NMRK1, TRIM56, GBP2, STAT1, ZCCHC2, CD83, CYSLTR1, DZIP3, TASOR2, P2RY14, ARLN, TOR1B, TRIB2, LAP3, RIPK2, GADD45B, IDO1, SHISA5, RETREG1, GTF2H1, SPPL2A, OAS1, PRKAG2, TDRD7, GAPT, RTP4, VAMP5, LTB, IFI6, ZNF845, TAP1, CLEC4A, CCP110, PARP9, FMR1, DHX58, NMI, HMGN4, GIMAP4, CLN5, SAMD9L, CHMP5, PNPT1, PARP11, PTP4A1, C2, TRIM69, ANKRD22, XAF1, APOL4, RWDD4, ATP10A, LRRN3, ORC4, HERC5, ZNF761, TAGAP, ZSCAN16, DNAJA1, SPATS2L, OAS2, FBXO6, ZNF350, MT1X, RIGI, PUS7L, WDFY1, CALHM6, CCDC146, MT1G, GBP1, NCOA7, CEACAM1, APOL2, ZDHHC23, PLSCR1, TNFAIP6, ABCA1, ERCC6L2, OGA, C1QB, XRN1, SRBD1, OAS3, IFITM3, IFIT5, IGFLR1, DTX3L, TASL, IFI35, MX2, TTC21A, TRIM22, RPAP3, BACH2, BST2, CCR1, SERPING1, PSMB9, STAT2, PLPP5, PDE4B, CD274, BATF2, C1orf54, BTLA, HERC6, SP140, PARP12, FERRY3, ZNF223, PML, PRKCE, PSME2, IFIT2, BIRC3, ARK2N, RSAD2, GBP5, GNB4, ATF3, CARD16, ARMCX2, ISG15, IFIT3, FGL2, PSME1, IFITM1, NAB1

Column: 13075_2020_2137_MOESM3_ESM.xlsx-Higher_in_responders_1-Unnamed_5
Genes (25): STAT2, OAS2, IFIT2, STAT1, ISG15, MX2, IFI6, BST2, GBP2, RSAD2, ISG20, IFI27, IFIT1, IFITM3, IRF7, USP18, OAS1, IFIT3, IFITM1, IFI35, TRIM6, MX1, XAF1, OAS3, OASL

Column: 13075_2020_2137_MOESM3_ESM.xlsx-Lower_in_responders_1-Unnamed_1
Genes (345): TOLLIP, METTL26, EVPL, PARVB, ZDHHC8, RAVER1, KRTAP4-11, PCLO, CACNG5, TESC, VWA1, SEC14L1, GJD4, VWCE, ITGA2B, STRADB, TBKBP1, RAMAC, KRT31, TANGO2, GPR142, FAH, RNPC3, HID1, SELENBP1, CXCL3, NUMBL, PF4, NFKBIB, RSPH14, FBXO17, ATOH7, TRPM5, CCDC169, EGFL8, UBE2O, TBATA, SLC24A3, TAAR5, SERPINB2, C19orf25, PGF, SEC16B, ERCC2, MAP2K3, ABHD1, TAOK2, MCOLN1, SSH2, NTN3, H6PD, FIBCD1, TSPAN5, KCND3, CMTM5, FSTL1, GPR31, SLC1A5, KRTAP6-3, RIMBP2, USP17L25, HBQ1, CLDN3, PBX1, LAMC3, MUC4, DBP, GRIN1, HRC, ZIC5, DBF4B, DCAF12, DLX2, RARG, ANK1, GCFC2, OR5V1, THY1, CD244, ALOX12, FAM193A, MGLL, ATP10B, SLC22A10, FCER1G, SH2D5, EPB42, CDSN, NSUN4, CTIF, DGKZ, LCE1A, PRSS2, PORCN, PHETA2, PRR29, PROP1, FBXO7, BTBD2, RAD23A, RERE, KRTAP11-1, FBN3, FOXL1, TEAD3, VIL1, RHPN1, DCTN1, YIF1B, GRPR, SMR3A, ASF1B, CORT, AIFM2, RTL8A, LALBA, SCUBE1, PRKACA, TMEM239, PNO1, B4GALNT1, CSNK1G2, HDGF, ACSF3, PUS7, PRDX6, AGO2, CLCNKA, DNAJC4, GPC4, IGF2BP2, OR10A5, YBX3, TONSL, BCL2L1, MAF1, DCAF6, SHARPIN, NKIRAS2, FEM1A, LIMS3, PNPLA2, FOXH1, GIGYF1, MAFF, RNASE1, SHC3, ODC1, SYT15, ZNF418, PHB2, SSTR2, TAAR2, ADRB3, NOA1, LYZL1, KCNK15, GP1BA, KIRREL3, MOGS, PPIH, KIFC3, CYP11B1, MICAL2, NECTIN1, FECH, CECR2, PLSCR3, PTCRA, DNAL4, C21orf58, SCN3B, OPRL1, OR7E24, NRN1, EIF4G1, MYOG, NAT14, UPK3B, ZNF185, MRPL28, KRTAP2-1, MAP6D1, CHADL, ITGB5, TMEM40, SORBS1, SDK2, UBAP1, GHRHR, SCARA3, CABP5, ABLIM3, GPR119, ZNF574, IL12RB1, TIGD1, WDTC1, FAM43B, DEFA4, PIP4K2A, IRF2BPL, MPIG6B, KLF14, FAM219A, CDC50B, SLC4A1, REEP1, ADAM33, TOGARAM2, ARHGEF16, DDA1, ATXN1L, ANKRD33, NPRL3, IQSEC2, OR10H2, ATP6V0C, SLAMF9, SPTB, SPARC, MROH7, ENDOG, BORCS8, CAV1, SLC25A47, CTDSPL, ARSD, TIAM1, IRAK1, SYNE3, GUCD1, ASB16, PCDHB13, SLC34A1, EIF2AK1, VWA7, BAG6, TJP3, NOVA2, SHD, GAS2L1, B3GNT7, SLC22A16, ME2, PTMS, OR10A4, UBL4A, VCL, C11orf42, HSP90B1, ZSWIM8, MYLK, DPM2, SIPA1L1, ZNF362, TBC1D20, TTBK1, MAN1A1, RBM38, CD79A, KCTD2, UGT2A1, MPP1, RNF10, DPT, TENT5C, TRAPPC14, ANKRD65, NYX, KLHL17, SLC35B4, R3HDM4, HRH3, ITGB3, SYT5, SPNS2, MEF2D, EVX1, OTOS, TRIM58, HECTD4, FFAR3, TMCC3, VASH1, ACY3, PLCXD2, TPST2, CYP2F1, CARMIL2, ACER1, SPATA2L, SLC16A11, TREML1, DEFA3, LHB, CASTOR2, KANK2, GGTA1, FAXDC2, HYAL3, NXPH4, BSG, KCNQ3, RPL3L, DYRK1B, LRP3, KIR2DL4, CPLX2, C20orf141, COX6B2, RAB36, STRN4, XPNPEP1, MIER2, TAL1, TMEM175, CYP3A43, OR2W3, ARMH3, EPB41, LRAT, C16orf86, THBS1, KLHDC7A, INSIG1, FKBP4, CNTROB, NRGN, TBC1D2, PPAN, LIME1, SLC34A3, UAP1L1, E2F2, CTSG, DEFB4A, MYOZ3, MROH6, C1orf198, FAM20C, KCNH2, TFF1, NPC1L1, CHRD

Column: 13075_2020_2137_MOESM4_ESM.xlsx-Higher_in_responders_2-Unnamed_3
Caption: expression levels at baseline between the responders and the non-responders. The expression levels of **2**  Additional file 4. List of genes with higher and lower expression levels in EULAR good responders compared to moderate and non-responders
Genes (132): GCC1, IFIT5, TBCC, PLSCR1, SAMD9, METTL1, LBX1, IFI35, IFIT2, ZCCHC2, TRIM6, LRRN3, DOCK4, SPATS2L, IFI44L, GABPB1, LY6E, GPR155, USP18, IDO1, FBXO28, CCDC146, CAVIN1, MANBAL, DRAP1, APOL2, ATP9B, ACOT9, LGALS8, IGFLR1, LAP3, FAM120AOS, SP140L, BATF2, DDX60, RSAD2, PNPT1, SAMD9L, MAP3K13, LYRM1, ZSCAN16, CLEC7A, OAS2, TNFAIP6, PARP9, CLEC4A, NMI, CEACAM1, GADD45B, SERPING1, PDCD4, MED28, ISG20, TIMM10, TMEFF2, TIFA, ISG15, ZNF630, SMU1, KPTN, PEX19, NMRK1, MIA3, IFI44, ADK, GBP5, CALHM6, RELB, ASPHD2, TRIM69, TRIM22, ANKRD22, UBE2L6, RIGI, SCYL3, ZSWIM1, STAT2, EPSTI1, GPC2, CYSLTR1, PIM2, PARP12, OAS3, ATF3, P2RY14, DDX60L, TMEM268, CASP10, MTHFSD, CD274, RIPK2, MSL3, USP25, PHF11, PDE4B, SP110, TTC21A, RMI2, SRBD1, TDRD7, IFIT1, RTP4, IFI6, HERC5, LAMP3, SPPL2A, MRPL44, SOCS3, ATP6V1E2, PML, PGAP2, DHRS9, HERC6, GBP1, CCL3L3, IFIH1, AP3M1, PARP11, BBC3, IFITM1, MX1, DHX58, PIM3, MALSU1, TOR1B, ETV7, LYSMD2, ZNF93, TNFSF10, RAB3GAP1, CCL3, GIMAP4

Column: 13075_2020_2137_MOESM4_ESM.xlsx-Higher_in_responders_2-Unnamed_5
Genes (12): ISG15, ISG20, IFI35, RSAD2, IFI6, IFITM1, OAS3, IFIT1, IFIT2, OAS2, STAT2, MX1

Column: 13075_2020_2137_MOESM4_ESM.xlsx-Lower_in_responders_2-Unnamed_3
Genes (115): UBE2Q1, VANGL1, PPBP, ANO6, UBE2O, BAGE, ODC1, BCL2L2, ALOX12, SH3BGRL2, THBS1, LGALSL, BRD3, TUBA8, BLVRB, SLX4, MMP23B, HYAL3, CAVIN2, MAP4K5, MRPS5, CTDSPL, ETFA, SLC75A1, KCNAB2, CERK, GRAP2, RRP7A, SELENBP1, GGTA1, TGFBI, TENT4B, RGS9, KCTD11, ALDH4A1, MLC1, INSIG1, WDR55, GOLGA8K, ERP27, MLEC, CMTM5, CD99, GAS2L1, BHLHE40, SUSD1, FADS1, MPIG6B, LIMS1, TGFBRAP1, COL10A1, LPA, CD226, APOBEC3C, MARVELD1, CDK2AP1, FLNA, CSRP1, SNTB2, SLF2, CTSG, GALNT6, STX1A, MATK, MYO1G, IQGAP2, CCDC9B, TPST2, GP1BA, CCDC92, GNAZ, EPB42, MYL9, LIMS3, YWHAH, XPNPEP1, DRAXIN, STK32C, FAM193A, ITGB3, PRDX6, NRGN, CERS2, GEMIN5, XCL2, PIP4K2A, SLC24A3, PRKAR2B, PYGB, CDC14B, CTNNBIP1, ADHFE1, SMG6, OTUD4, VIL1, VCL, GLTP, CAPNS1, BPI, TBC1D9B, MPO, ZBTB7A, STAU2, PARVB, LLGL2, ITGB5, PDAP1, TBC1D5, KATNAL1, TPM1, MGLL, PF4, PANX1, IGFBP7, TUBB1
